Paper: PMC3383995
Gene lists read by software from the paper's tables and supplementary files (Rummagene). Names were converted to human gene symbols, whatever the organism studied; row order is not kept.

Column: main.pdf-18-Unnamed_2
Genes (7): ADAM20 ADAM19 ADAM17 ADAM15 ADAM10 ADAM12 ADAM9

Column: main.pdf-18-of_control
Genes (8): ADAM20 ADAM10 AVL9 ADAM19 ADAM15 ADAM9 ADAM17 ADAM12

Column: mmc2.xls-Rab_siRNA-Gene_Symbol
Caption: from QIAGEN (Venlo, The Netherlands) or Dharmacon (Lafayette, CO, USA) and are listed in **Table S1**  Table S1. Sequences of All the siRNA Duplexes Used in the Study, Related to Figures 1 and 2
Genes (50): RAB33A RAB29 RAB27B RAB3D RAB9A RAB10 RAB37 RAB18 RAB5A RAB36 RAB20 RAB27A RAB3C RAB3B RAB5B RAB19 RAB4B RAB6A RAB25 RAB9B RAB3A RAB17 RAB13 RAB14 RAB33B RAB32 RAB6C RAB38 RAB35 RAB11A RAB40A RAB4A RAB15 RAB6B RAB28 RAB30 RAB8A RAB23 RAB8B RAB40B RAB22A RAB41 RAB5C RAB26 RAB31 RAB11B RAB34 RAB40C RAB24 RAB21

Column: mmc2.xls-DENN_siRNA-Gene_name
Caption: from QIAGEN (Venlo, The Netherlands) or Dharmacon (Lafayette, CO, USA) and are listed in **Table S1**  Table S1. Sequences of All the siRNA Duplexes Used in the Study, Related to Figures 1 and 2
Genes (14): DENND3 DENND1A SBF2 DENND5A DENND2A DENND4B DENND2C DENND2B DENND2D DENND4A DENND1B MADD DENND5B SBF1
